Paper: PMC9220927
Gene lists read by software from the paper's tables and supplementary files (Rummagene). Names were converted to human gene symbols, whatever the organism studied; row order is not kept.

Column: jciinsight-7-157035-s129.xlsx-ST3-Unnamed_4; jciinsight-7-157035-s129.xlsx-ST5-Unnamed_4; jciinsight-7-157035-s129.xlsx-ST8-Unnamed_1; jciinsight-7-157035-s129.xlsx-ST11-Unnamed_1
Caption: Supplemental tables 1-13
Genes (10): ABO, CFH, HLA-DRB1, SIGLEC9, ST3GAL6, PRKAG2, B4GALNT2, ST3GAL4, B4GALT1, MGAT5

Column: jciinsight-7-157035-s129.xlsx-ST10-Supplementary_Table_10_Associations_between_carrier_status_of_rare_putative_damaging_variants_and_clinical_diagnoses_in_the_UK_Biobank
Caption: Supplemental tables 1-13
Genes (6): ASGR1, C2, UMOD, ASGR2, HLA-DRB1, PRKAG2

Column: jciinsight-7-157035-s129.xlsx-ST11-Unnamed_3
Caption: Supplemental tables 1-13
Genes (121): CFHR1, LY6G6C, GFI1B, KLK14, KAT7, SIGLEC9, CLEC10A, VARS1, DCBLD2, ST3GAL4, AQP3, ATP6V1G2, HLA-DMB, HLA-DQB2, TPRN, B4GALNT2, AGPAT1, APOM, LCNL1, MGAT5, CCDC183, TAC4, LCN10, NXPH3, HSD17B8, C2, MICB, RPL7A, EIF4A1, FPR2, GABARAP, FXR2, ABI3, HLA-DRB5, PRRT1, UMOD, SHANK1, FAM163B, PBX2, PDILT, CYP21A2, LCN15, MPIG6B, POLR2A, HYLS1, DPP7, GALNTL5, CRYM, ASGR2, BAG6, ASGR1, SIGLEC8, AK8, PHOSPHO1, CLDN7, SIGLEC7, GNGT2, SAPCD2, C4B, SIGLEC5, NSMF, NDOR1, AGER, KLK5, EIF5A, QSOX2, LCN12, RALGDS, ATP5MC1, TMEM141, HSPA1B, TMEM176A, RIOX2, DDAH2, ZNF652, NPDC1, SSNA1, BTNL2, LY6G5B, TAP2, PSMB9, ACADVL, TSBP1, COL8A1, RIGI, ST3GAL6, C19orf84, NEU1, CHPF2, PRRC2A, CLIC1, BRD2, SIGLEC6, HLA-DRB1, CIMIP2A, TP53, FGF11, GPANK1, FPR1, B4GALT1, HSPA1L, CFHR5, UAP1L1, RNASEK, TNFSF12, CTU1, MED22, LSM2, HLA-DQB1, KLK11, ABO, RNF208, MAN1B1, ACAP1, RABL6, MSH5, SLC35G6, MAMDC4, NCR3, CPOX, CDON

Column: jciinsight-7-157035-s129.xlsx-ST12-Unnamed_17
Caption: Supplemental tables 1-13
Genes (13): CFH, SIGLEC9, B4GALT1, B4GALNT2, ST3GAL4, MGAT5, ST3GAL6, ASGR2, HLA-DRB1, PDILT, DPP7, PRKAG2, ABO
